Paper: PMC9825035
Gene lists read by software from the paper's tables and supplementary files (Rummagene). Names were converted to human gene symbols, whatever the organism studied; row order is not kept.

Column: 12870_2022_4028_MOESM4_ESM.xlsx-Sheet1-Unnamed_4
Caption: Four publicly available soybean whole-genome resequencing projects were downloaded from public databases. PRJNA291**4**  Additional file 4: Table S4. Chloroplast and mitochondrial haplotype in soybean varieties
Genes (31): ACRBP, ADAM2, BRDT, CAGE1, CRISP2, CTCFL, DDX43, DDX53, DKKL1, FATE1, FMR1NB, FTHL17, KDM5B, KNL1, LDHC, LIPI, LUZP4, MAGEC1, MAGEC2, MORC1, NXF2, PAGE5, PRSS50, SAGE1, SPA17, SPO11, SYCP1, TAF7L, TEX15, TFDP3, TPTE

Column: 12870_2022_Article_4028.nxml--Haplotype
Caption: Based on the linkage between polymorphic sites, **1**  Chloroplast haplotypes and haplotype groupsCT5CT9CT11CT12CT14CT18CT23CT25CT26CT30CT31CT36CT37
Genes (6): LUZP4, MAGEC1, MORC1, SPA17, SYCP1, TPTE

Column: 12870_2022_Article_4028.nxml--Haplotype_1
Caption: Based on the linkage between polymorphic sites, **1**  Chloroplast haplotypes and haplotype groupsCT5CT9CT11CT12CT14CT18CT23CT25CT26CT30CT31CT36CT37
Genes (11): CAGE1, CTCFL, FATE1, FTHL17, KNL1, LIPI, MAGEC2, PAGE5, SPO11, TAF7L, TEX15

Column: 12870_2022_Article_4028.nxml--Haplotype_2
Caption: Based on the linkage between polymorphic sites, **1**  Chloroplast haplotypes and haplotype groupsCT5CT9CT11CT12CT14CT18CT23CT25CT26CT30CT31CT36CT37
Genes (6): ADAM2, DDX43, DKKL1, LDHC, NXF2, PRSS50

Column: 12870_2022_Article_4028.nxml--Haplotype_3
Caption: Based on the linkage between polymorphic sites, **1**  Chloroplast haplotypes and haplotype groupsCT5CT9CT11CT12CT14CT18CT23CT25CT26CT30CT31CT36CT37
Genes (8): ACRBP, BRDT, CRISP2, DDX53, FMR1NB, KDM5B, SAGE1, TFDP3
